Gene lists read by software from the paper's tables and supplementary files (Rummagene). Names were converted to human gene symbols, whatever the organism studied; row order is not kept.

Genes (7): SIRT2, SIRT4, SIRT5, SIRT1, SIRT6, SIRT7, SIRT3
Column: cs1240153.nxml--Sirtuin
Caption: **Table 1**  Characteristics of mammalian sirtuinsSIRT1SIRT2SIRT3SIRT4SIRT5SIRT6SIRT7

Paper: PMC3466784
